Gene lists read by software from the paper's tables and supplementary files (Rummagene). Names were converted to human gene symbols, whatever the organism studied; row order is not kept.

Genes (51): AKT1 AKT3 APC APPL1 AXIN2 BAK1 BCL2 BCL2L11 BIRC5 BRAF CASP3 CCND1 CDKN1A CTNNB1 EGF EGFR FOS GRB2 GSK3B JUN KRAS MAP2K1 MAP2K2 MAPK1 MAPK10 MAPK3 MAPK8 MAPK9 MSH2 MSH6 MTOR MYC NRAS PIK3CA PIK3CD PIK3R1 PIK3R3 PMAIP1 RAC1 RAF1 RALGDS RPS6KB1 SMAD2 SMAD3 SMAD4 TCF7L1 TCF7L2 TGFB2 TGFB3 TGFBR1 TP53
Column: supplementary_materials-mirmarker-20231102-clean-2_bbad427.docx-5-Ensembl_ID; supplementary_materials-mirmarker-20231102-clean-2_bbad427.docx-5-Symbols
Caption: to the standard miRNA accession numbers using miRBase v22.0 [30] (see more details in **Supplementary Materials**)  Click here for additional data file

Paper: PMC10753537
